Source: Rummagene, which extracts columns of genes from supplementary tables. Genes are given as human symbols even where the study used another organism, and not in the table's order.

Genes (50): NHS SIPA1L3 HES1 VSTM2L MMP16 DST PDE6A PALS1 TFAP2A MERTK PPARGC1A SMAD3 LAMA3 ITGA2 FLOT1 THBS1 ADAM12 LAMC2 ITGA5 HMCN1 GFRA1 LAMB3 ADAMTS7 FN1 PLAUR WT1 HBEGF FLT1 MATN2 COL17A1 FBLN5 TTLL11 JUN SOX9 COL12A1 PLXNA2 FZD8 CSF1 ADAM19 ITGB3 CRISPLD2 CD44 SIX1 VEGFC SPRY1 CCND1 LIF ITGA6 PAPLN FZD7
Column: 41598_2025_88666_MOESM1_ESM.xlsx-C_Progr-related_gene_lists-Unnamed_3

Genes (25): HBEGF TNFAIP3 FLT1 NCF2 TIPARP FN1 AXL ITGA5 MT1X THBS1 ADAM12 TNFAIP2 FZD8 FOSL1 ITGB3 RASA1 JUN LIF GATA6 HES1 VEGFC WT1 NRCAM SIX1 FBLN5
Column: 41598_2025_88666_MOESM1_ESM.xlsx-C_Progr-related_gene_lists-Unnamed_6

Genes (6): IL11 NR3C1 JUN FGD4 SPRY1 TNFAIP3
Column: 41598_2025_88666_MOESM1_ESM.xlsx-C_Progr-related_gene_lists-Unnamed_9

Genes (11): PIK3CA PTEN MEN1 TP53 RET MSH3 POT1 RAD51D NF1 PDGFRA NF2
Column: 41598_2025_88666_MOESM2_ESM.docx-0-Gene

Paper: PMC11794636
